Paper: PMC12389584
Gene lists read by software from the paper's tables and supplementary files (Rummagene). Names were converted to human gene symbols, whatever the organism studied; row order is not kept.

Column: pharmaceutics-17-01037.nxml-Table_2-POI
Genes (5): BRD4 GPX4 MDM4 NQO1 STAT3
